Paper: PMC11390509
Gene lists read by software from the paper's tables and supplementary files (Rummagene). Names were converted to human gene symbols, whatever the organism studied; row order is not kept.

Column: fphar-15-1420602.nxml-TABLE_1-Primer_information_for_mouse
Genes (7): CCL2, CXCL10, CCL17, GAPDH, IL6, CXCL5, CCL7
